Paper: PMC10709511
Source: Rummagene, which extracts columns of genes from supplementary tables. Genes are given as human symbols even where the study used another organism, and not in the table's order.

Column: main.nxml--Gene
Caption: sets designed in Primer-BLAST and synthesized by Thermo Fisher Scientific Inc. are listed in **Table 1**  The oligonucleotide sequences of primers used in this studyGAPDHALPLRUNX2BMP2BMP4ATF4COL1A1
Genes (7): GAPDH ATF4 BMP4 RUNX2 BMP2 ALPL COL1A1
